Gene lists read by software from the paper's tables and supplementary files (Rummagene). Names were converted to human gene symbols, whatever the organism studied; row order is not kept.

Genes (6): BMP6 IL16 MMP10 NPPB PYY SERPINA7
Column: v1.xml-Table_3-2nd_Logisticregression

Paper: PMC6581536
